Paper: PMC8420065
Source: Rummagene, which extracts columns of genes from supplementary tables. Genes are given as human symbols even where the study used another organism, and not in the table's order.

Column: 12859_2021_4345_MOESM7_ESM.docx-0-mRNA
Caption: low risk groups in both the training set and the test set (Additional file **7**)  Additional file 7. Table S4. Prognostic modules regulated by hypomethylation enhancer regions in GBM
Genes (70): ANKZF1 AP1G2 ARHGEF7 ATG2B ATP6V0A1 ATP9A ATXN3 CELF1 CIDEA CRY2 DDX17 DIP2A DMTN ENTPD4 EP400 EPG5 FBXL16 FSTL4 GABARAPL1 GGA3 GOT1 GPR83 HECTD4 HYCC2 JARID2 JPH3 KCNK1 KMT5B LCOR LPAR3 LSM11 MAL2 MED13 MIDEAS MLLT6 MYCBP2 MYO9A NBEA NEK9 NFATC2IP OTUD3 OTUD4 PAN3 PBRM1 PPP3CB PREPL PRKCE PTER RALGPS1 RAPGEF2 RAPGEFL1 SAMD12 SCAMP5 SLC6A17 SOCS7 STXBP1 STXBP5 STYK1 SYNGAP1 SYNPR TET3 TNRC6C TRIO TSPYL1 TULP4 UBE2G2 ULK1 ZCCHC14 ZNF326 ZZEF1

Column: 12859_2021_4345_MOESM4_ESM.docx-0-mRNA
Caption: 176 lncRNA-mRNA pairs in the hyper-EMTRN (Additional file 2: Fig. S2A and Additional file **4**)  Additional file 4. Table S1. lncRNA-mRNA regulated by the hypermethylation enhancer regions
Genes (121): ALOX12 AP3D1 ARHGAP17 ARHGEF11 ARL17A ATAD3A ATG9A BCL9L BICRA BLTP2 BOD1L1 BRPF1 C16orf54 C1QA C6orf89 CBX5 CCNL1 CD33 CD37 CDK19 CEP350 CLEC2L CMTM4 CNNM4 CPEB3 CYB5R5 CYTH2 CYTIP DENND3 DENND4B DMPK DNMT1 DVL1 DVL3 DYNC1LI2 ENO3 EWSR1 FABP6 FAM186A FAM53B FGD2 GBF1 GMPPB GOSR1 GPS2 H6PD HEMK1 HIRA HMGXB3 HNRNPA3 HNRNPUL2 IL1R1 IQCE JAK3 JMJD7-PLA2G4B KCNIP3 KDM2A KLF13 KLHDC7B LARP4B LATS1 LGALS9 LILRA1 LILRB4 LMTK2 LY9 MAML1 MAMSTR MARCHF8 MEF2D MEPE METTL16 MRE11 MTMR9 MYH10 NCF4 NSD3 PARG PARP9 PHLPP2 POLRMT PRAG1 PRSS53 PTPN23 QRICH1 RASGRF2 RBM33 REV3L REXO1 RHBDF2 RNASE2 RNF135 RNF141 SCIMP SETD1A SH2B3 SLC25A22 SNRNP70 SOS1 SPN SRSF2 SSU72 STK10 SYTL3 TBC1D10B TBC1D2B TBXAS1 TCF20 TJAP1 TLR2 TMC8 TMEM9B TRIM8 TTLL3 TYK2 UBE3B VPS13C WDR6 ZC3H4 ZNF445 ZNF629
